Source: Rummagene, which extracts columns of genes from supplementary tables. Genes are given as human symbols even where the study used another organism, and not in the table's order.

Genes (466): A4GALT, ABCG2, ACP3, ADAM12, ADAMTS12, ADAMTS4, ADORA1, AIM2, ALDH3A2, ANGPT1, ANGPTL2, ANLN, ANP32A, ANXA2R, APCDD1L, ARHGAP11A, ARHGAP11B, ARHGAP22, ARHGAP29, ARHGAP31, ARHGEF39, ARSI, ARSJ, ASF1B, ASPM, ATAD2, ATAD5, AUNIP, AURKA, AURKB, B4GAT1, BAIAP2, BARD1, BCOR, BDKRB1, BDKRB2, BICC1, BRIP1, BTD, BUB1B, C18orf54, C1QTNF1, C4orf46, C5orf34, CA12, CA9, CASP2, CAVIN1, CBX5, CCL2, CCN2, CCNA2, CCND1, CCND3, CCNE2, CCNF, CCR1, CDC20, CDC25A, CDC25B, CDC25C, CDC45, CDC6, CDC7, CDCA3, CDCA5, CDCA7, CDCA8, CDH11, CDH7, CDK1, CDK2, CDT1, CEMIP, CENPE, CENPQ, CENPU, CENPW, CEP128, CEP55, CEP78, CHAF1A, CHAF1B, CHRNA5, CHST3, CIP2A, CIT, CITED2, CKAP2L, CLCF1, CLEC11A, CLSPN, CNIH2, CNIH3, CNN2, CNPY4, COL1A2, COL6A1, CREB3L1, CSF1, CSNK1G1, CTSK, CXXC5, CYTH4, DAG1, DCBLD1, DCLRE1B, DCTPP1, DDIAS, DEPP1, DGKG, DIO2, DLGAP5, DLX1, DLX2, DLX5, DNAJC9, DPF1, DSN1, DTL, E2F1, E2F8, ECT2, EEIG2, EFEMP1, EFNA5, EGLN3, EGR1, EGR2, EGR3, ELMO1, ENC1, ENG, EPHA2, EPN2, ERAP2, ERCC6L, ESCO2, ETV1, EVA1C, EXO1, F3, FAM111B, FAM13C, FAM20C, FANCA, FANCD2, FANCI, FBXO43, FBXO5, FEN1, FGF7, FIGN, FOXC2, FOXG1, FOXL1, FRMD4A, FSCN1, FST, FSTL1, FUT8, FZD8, GABRQ, GBP1, GEMIN4, GEMIN6, GFPT2, GINS1, GINS2, GINS4, GJA1, GJA9, GMNN, GNG2, GPR19, GPR3, GPR39, GREM1, GSG1, GTSE1, GYS1, H1-5, H2AC14, H2AC7, H2AX, H2BC11, H2BC12, H2BC13, H2BC14, H2BC9, HAS1, HELLS, HGF, HJURP, HMGB3, HMGN3, HROB, HS3ST3A1, HS3ST3B1, ID1, ID2, ID3, IFI44L, IFIT1, IGF2BP3, IL7R, INCENP, INSYN2B, IRF2BPL, IRX3, ITGA2, ITGA5, ITGB8, KATNAL1, KCTD4, KIAA1549L, KIF11, KIF15, KIF18A, KIF18B, KIF20A, KIF20B, KIF22, KIF23, KIF2C, KIF4A, KIFC1, KLF10, KNL1, KPNA2, KRT15, KRTAP1-5, LAMA5, LAMB1, LIN9, LMNB1, LMO7, LOXL1, LRFN5, LRIG3, LRR1, LRRC15, LSM2, LYPD1, MAB21L1, MACIR, MAD2L1, MAMLD1, MARCHF4, MATN2, MCM10, MCM2, MCM3, MCM4, MCM5, MCM6, MCM7, MCMBP, MEST, MIDN, MKI67, MMS22L, MND1, MPP4, MPRIP, MTFR2, MYBL1, MYBL2, MYCBP, MYLK, NAPEPLD, NASP, NCAPG, NCAPH, NDC80, NDP, NET1, NFIB, NFIX, NIBAN2, NID1, NR2F1, NR2F2, NRP1, NUF2, NUP85, NUSAP1, OAS1, OLFML2B, OPN3, ORC1, PALMD, PANK1, PAPPA, PBK, PCDH7, PCLAF, PCNA, PCSK1, PCYOX1L, PDE4B, PDE5A, PFKFB3, PFKFB4, PHC2, PHF19, PLAU, PLCE1, PLK1, PLK4, PLPP4, POGLUT3, POLA1, POLA2, POLD3, POLE2, POLQ, PRC1, PREX1, PRIM1, PRLR, PRR5L, PRRG4, PRRX1, PSRC1, PTCH1, PTGES, PTPN22, PTPRJ, PTPRU, PXYLP1, RAB27B, RAB7B, RAC2, RACGAP1, RAD51, RAD51AP1, RAD54L, RANBP1, RARB, RARG, RASD2, RBL1, RFC2, RFC3, RFC4, RFC5, RFWD3, RGS2, RGS4, RHOBTB2, RIN1, RMI1, RMI2, RPA3, RPS6KA1, RRM1, RRM2, RSPO3, RTKN2, SACK1D, SALL1, SAMD1, SASS6, SBSN, SCARA3, SDC1, SEMA4B, SEMA5A, SEMA7A, SERPINB7, SERPIND1, SGO2, SHCBP1, SIRPA, SKP2, SLC14A1, SLC1A3, SLC29A1, SLC39A10, SLC4A4, SLITRK5, SLITRK6, SMAD6, SMC1A, SMC2, SMC4, SMIM3, SMOC1, SNAI2, SNAP25, SNRPD1, SOCS3, SOX9, SPAG5, SPARC, SPC25, SPDL1, SPIN4, SRSF2, ST3GAL5, ST8SIA4, ST8SIA5, STC1, STIL, STMN1, SUV39H1, SYNJ2, SYNPO, TACC3, TCF19, TENT5A, TGFA, TGFBR2, TGM2, TIMELESS, TIMP3, TJP2, TK1, TLR3, TM4SF1, TMEM100, TMEM107, TMEM158, TMEM171, TMEM255A, TMEM97, TMPO, TMT1A, TMT1B, TNFRSF10D, TOP2A, TPBG, TRABD2A, TRIB2, TRIM14, TRIP13, TTK, TUBA4A, TUBB3, TUBD1, TYMS, UBE2C, UBE2T, UBR7, UHRF1, USP13, VANGL1, VAT1L, VAV3, VCAN, VRK1, VSNL1, WDHD1, WDR76, WEE1, WNT5A, WNT7B, XRCC2, XYLT2, ZFP36L1, ZGRF1, ZNF367, ZNF792, ZWILCH, ZWINT
Column: pone.0239551.s001.xlsx-F24_down-DEG_F24_down-regulated
Caption: less consistent response (Fig 3). Individual genes within these transcriptional profiles are annotated in **S1 Table**  DEGs per state.(XLSX)  Click here for additional data file

Genes (374): AAK1, ABCA5, ABHD4, ABLIM1, ABLIM3, ACAD11, ADAM17, ADAMTS5, ADCY7, ADHFE1, ADPRM, AGAP4, AGAP5, AGAP6, AGTR1, AIFM2, AKR1C1, ALDH1L2, ALPK1, ANK2, ANKFN1, ANKRD22, ARG2, ARMCX1, ARMCX3, ATF3, ATF4, ATP6V0A2, ATP6V0D2, ATP6V1B2, BEND7, BEST1, BET1, BEX1, BEX2, BEX4, BLZF1, BMPR1B, BPIFC, C8orf88, C9orf72, CA13, CA5B, CADPS2, CASP5, CBLB, CBS, CCDC163, CCDC80, CCL20, CCPG1, CD55, CDKL5, CFAP107, CHAC1, CHD2, CLCN6, CLCN7, CLDN1, CLEC2D, CLIP4, CMKLR2, CNNM4, CNPY2, COBLL1, COG5, COG6, COL21A1, CPEB3, CPEB4, CREBRF, CRHBP, CRYM, CTH, CTNS, CXCL1, CXCL2, CXCL3, CXCL8, CYLD, CYP2R1, CYP4F11, CYRIA, DAB2, DDIT3, DDR2, DHDDS, DLGAP1, DMGDH, DNAAF11, DNAJB9, DNAJC12, DNAJC3, DPY19L3, DRAM1, DUS4L, DYNLT2B, DYRK3, EAF2, EDA2R, EEIG1, EFCAB13, EIF2AK3, ELOVL7, EPB41, ERICH2, ERO1B, ERV3-1, ESRP1, ETS2, EXOC6B, EXPH5, EZH1, F2RL2, FADS3, FAM114A1, FAM13B, FBXO16, FBXO42, FBXW10, FBXW10B, FHIT, FIBIN, FICD, FLYWCH1, FOXP2, FYRD1, GAB2, GABARAPL1, GADD45A, GCC1, GCLM, GCNT3, GDF15, GDPD1, GFPT1, GK, GMPPB, GNPDA1, GOLGA6L10, GOLGA6L9, GOLPH3L, GORAB, GOSR2, GPCPD1, GPNMB, GPR176, GPR84, GPRC5A, GTPBP2, H1-0, HDAC9, HERPUD1, HINFP, HKDC1, HM13, HMOX1, HOXB9, HSD17B14, HSPA6, HYOU1, IDH1, IFRD1, IFT20, IL1A, IL2RB, IL31RA, IL36B, IL36RN, IRS2, ITGBL1, JMY, KANSL1L, KATNBL1, KCNJ2, KCNT2, KCP, KCTD7, KDM6B, KITLG, KRT34, LACTB2, LCA5L, LCN2, LDAF1, LIPG, LONRF2, LRRC49, LRRC8E, LSMEM1, LTF, LURAP1L, LYPLAL1, LYSET, LYSMD3, LZTFL1, MANF, MAP1LC3B, MAP2, MCF2L, MDM4, MGAM2, MLXIPL, MMP19, MOCOS, MOSPD1, MSC, MSTO1, MXD1, MYEF2, NAMPT, NAT9, NBAS, NETO1, NFIL3, NFKBIZ, NFXL1, NGF, NLRP1, NPIPB6, NQO2, NRBF2, NRXN3, NUPR1, OCLN, OGT, OLAH, OR4F15, OSER1, OSGIN1, OTOGL, P2RX4, PAN2, PAPPA2, PARM1, PARP11, PAX8, PCLO, PCNX2, PDE1A, PGM3, PIGA, PIGL, PINLYP, PLA2G4C, PLEKHM1, PLK2, PLPP5, PNLIPRP3, POLR3C, PPP1R15A, PPP1R3C, PRKAB2, PRKG1, PTGS2, PTPDC1, PYCR1, RAB39B, RALA, RASEF, RASGEF1B, RFTN2, RHOQ, RNF185, RNF6, RPS6KA2, RRAGC, RRAGD, RUBCNL, RUFY3, RWDD2A, SAT1, SAT2, SATL1, SDC3, SEC11C, SELENOS, SEPHS2, SERP1, SESN2, SFRP2, SGCG, SGK3, SGTB, SH3BGR, SH3BGRL2, SLAMF7, SLC11A2, SLC16A12, SLC17A5, SLC1A4, SLC22A15, SLC25A33, SLC33A1, SLC35F1, SLC38A7, SLC3A2, SLC41A2, SLC6A9, SLC7A11, SLC9B1, SLCO2B1, SLCO5A1, SLFN5, SLIT3, SMYD3, SNX9, SPATA18, SPINK1, SPMIP4, SPP1, SPRR2A, SPRR2B, SPRR2D, SPRR2E, SPX, SQSTM1, SRD5A2, SRPRB, SRXN1, STAT2, STC2, STK32A, STON2, STX3, STYK1, SUCO, SYT14, SYVN1, TIFA, TM4SF19, TMEM106A, TMEM182, TMEM39A, TMEM41B, TMEM71, TMPRSS11F, TNFRSF10B, TNFRSF9, TNFSF8, TOM1L1, TRAF1, TRIB3, TSGA10, TSLP, TSPAN1, TTC17, TTC29, TTC39B, TUBE1, TUFT1, TULP3, TUSC3, UBE2Z, UFM1, ULBP1, UPP1, VXN, WDR5B, WIPI1, XBP1, XIAP, ZBTB21, ZCCHC7, ZCWPW2, ZFAND2A, ZFPL1, ZHX2, ZMAT1, ZNF117, ZNF302, ZNF432, ZNF70, ZNF805
Column: pone.0239551.s001.xlsx-F24_up-DEG_F24_up-regulated
Caption: less consistent response (Fig 3). Individual genes within these transcriptional profiles are annotated in **S1 Table**  DEGs per state.(XLSX)  Click here for additional data file

Genes (322): ACBD7, ACYP1, ADAM22, ADAMTS3, ADORA1, ADSS1, ANGPT1, ANGPTL2, APOBEC3G, ARHGAP11A, ARHGAP11B, ARHGAP29, ARHGAP31, ARID5B, ARRDC4, ARSJ, ASPM, ATAD2, ATAD5, B3GALT1, B4GALT5, B4GAT1, BARD1, BDKRB1, BDKRB2, BDNF, BICC1, BMP6, C14orf132, CA9, CADPS2, CALHM5, CAVIN1, CCDC102B, CCN1, CCN2, CCNB2, CCND3, CCNE2, CD2, CDC6, CDCA7, CDK6, CEMIP, CENPE, CENPW, CEP128, CEP78, CHSY1, CITED2, CKAP4, CLEC2B, CLSPN, CNBD2, COL13A1, CRISPLD1, CSGALNACT1, CYTH4, DAG1, DCBLD1, DCLRE1B, DCUN1D2, DDIAS, DEPDC7, DHCR24, DIO2, DLGAP5, DLX5, E2F8, EDEM3, EEIG2, EFEMP1, EFNA5, EFNB2, EGLN3, EGR2, EGR3, ELK3, ELMO1, ELOVL3, ENC1, EPHA4, EPHA7, ERLIN2, ERRFI1, ESCO2, EVA1C, EXO1, EYA1, F3, FADS2, FAM111B, FAM13C, FAM20C, FAM234B, FANCA, FASN, FAXDC2, FEN1, FGF7, FHIP1A, FIGN, FILIP1L, FKBP7, FOS, FOXL1, GABRB1, GALNT1, GALNT5, GBP2, GCNT2, GINS1, GJA9, GMNC, GMNN, GNG2, GPD2, GPER1, GPR155, GPR183, GREM1, GUCY1B1, HAS1, HBEGF, HEG1, HES1, HGF, HIRIP3, HMGCR, HMGCS1, HNMT, HS3ST3A1, HSD11B1, HSPA2, ID1, ID2, IDI1, IER2, IFIT1, IFITM1, IL7, IL7R, INHBA, ITGA2, ITGB8, IVNS1ABP, JADE1, JUNB, KCNE4, KCTD2, KIAA0825, KIF15, KIF20A, KIF20B, KIF23, KLRC2, KNL1, KRTAP1-5, LAYN, LCTL, LDLR, LGR4, LMNB1, LMO7, LOXL1, LPAR6, LPCAT1, LRIG3, LRR1, LRRTM4, LYPD6, MAP3K8, MARCHF4, MATN2, MCM3, MCM4, MCM6, MCTP2, MEST, MID1, MPHOSPH9, MTUS2, MYBL1, MYCBP, MYZAP, NCOA5, NDNF, NDP, NID2, NMU, NR2F1, NR4A1, NR4A2, NR4A3, NUAK2, OAS1, OLFML2B, P3H2, P3H4, PAK3, PALMD, PAPSS2, PBK, PCDH10, PCDH18, PCDH7, PCSK1, PDE4B, PDE7A, PDGFRA, PDK4, PDZRN3, PEG10, PFKFB3, PHLDA1, PLCE1, PLK4, POFUT4, POGLUT1, POGLUT2, POLA2, POLE, POLR2M, PPARGC1A, PPM1K, PRIM1, PRLR, PRR16, PRR5L, PRRG4, PSMC6, PTCH1, PTGER2, PTPN22, RAB27B, RAB30, RAB7B, RAD51, RANBP3L, RAPGEF6, RARB, RCAN1, RDH10, RFC2, RFC3, RGS2, RHOB, RHOBTB1, RNF122, RNF145, RRM2, RSPO3, SCD5, SCFD2, SEMA3D, SEMA4B, SESN3, SESTD1, SGK1, SHCBP1, SLC14A1, SLC1A1, SLC1A3, SLC2A12, SLC4A4, SLFN11, SLFN12, SLITRK5, SMAD6, SMOC1, SNAI1, SNRPF, SORT1, SOX9, SPIN4, SPRED3, SPRY1, SRGN, ST8SIA4, STAT4, STC1, STXBP5, TACC3, TCIM, TENT5A, TFPI2, TGFA, TGFB2, TMEM100, TMEM92, TMEM97, TMEM9B, TMPO, TMT1A, TMT1B, TNFRSF11B, TNFSF10, TRIB2, TUBB3, TUBGCP5, TXNDC15, UBE2T, UGT8, UPRT, USP13, USP18, VAMP1, VASH1, VAV3, VCAN, VRK1, VWA5A, WDHD1, WNT5A, WNT7B, XRCC2, ZNF107, ZNF395, ZNF503, ZNF721, ZNF845, ZNF92
Column: pone.0239551.s001.xlsx-F48_down-DEG_F48_down-regulated
Caption: less consistent response (Fig 3). Individual genes within these transcriptional profiles are annotated in **S1 Table**  DEGs per state.(XLSX)  Click here for additional data file

Genes (167): AARS1, ABCC2, ABLIM3, ACTL7A, ADAMTS5, AFF3, AGAP5, AIFM2, ALDH1L2, ALOXE3, ALPK1, ANKFN1, ANKRD22, ASNS, ATF3, ATF4, ATF5, ATP6V0D2, B4GALNT3, BEST1, BEX2, BEX4, CASP5, CBS, CD55, CDK5RAP2, CEBPG, CHAC1, CIART, CLCN7, CLDN1, CLEC2D, CLGN, CMKLR2, CRHBP, CRYM, CSNK2A3, CSTA, CTH, DCP1B, DDIT3, DLGAP1, DMGDH, DYNLT2B, DYRK3, E2F7, EDA2R, EEIG1, EIF4EBP1, ELOVL7, ERBB2, ERICH2, ESRP1, FBXO10, FBXO32, FGF18, FIGNL1, FLCN, FLYWCH1, FNIP2, FOXP2, FRMD7, GCLM, GCNT3, GDF15, GORAB, GPCPD1, GPNMB, GPR84, GRB10, GTPBP2, H1-0, HDAC9, HECW1, HERPUD1, HKDC1, HMOX1, HOXB9, HSD17B14, HSPBAP1, IARS1, IDH1, IFRD1, IL1A, IL20RB, IL31RA, IL36B, KCP, LACTB2, LCN2, LRRC49, LTF, LURAP1L, MLXIPL, MOCOS, MSC, MUC6, MXD1, NARS1, NCR3LG1, NGF, NIBAN1, NPIPA1, NPIPA5, NPIPA7, NPIPA8, NUPR1, OSER1, OSGIN1, PABPC1L, PAPPA2, PDCD5, PKD1L2, PLLP, PNLIPRP3, PPP1R15A, PRKAB2, PSAT1, PTX3, RAB38, RALA, RNF185, RNF187, RPS6KA2, RTL9, RUBCNL, RXFP2, SESN2, SGTB, SH3BGR, SLC1A4, SLC22A15, SLC25A27, SLC38A1, SLC3A2, SLC6A9, SLC7A11, SLC7A5, SLCO2B1, SLIT3, SMYD3, SPINK1, SPRR2A, SPRR2B, SPRR2D, SPRR2E, SPX, SRGAP1, SRXN1, STC2, STK32A, SUN3, TCEA1, TM4SF19, TMEM255B, TNFSF8, TRIB3, TRIM25, TTC29, TUBE1, TUFT1, TXNRD1, UNC5B, VAC14, VEPH1, WARS1, YARS1
Column: pone.0239551.s001.xlsx-F48_up-DEG_F48_up-regulated
Caption: less consistent response (Fig 3). Individual genes within these transcriptional profiles are annotated in **S1 Table**  DEGs per state.(XLSX)  Click here for additional data file

Genes (681): AADAT, ABCC2, ABCG2, ABLIM1, ACSL5, ADAM12, ADAMTS12, ADAMTS16, ADGRF4, AFG1L, AIFM2, AIM2, AK4, AKR1B10, AKR1B15, ALDH1B1, ALDH1L2, ALKBH8, ALPK2, ALYREF, ANGPT1, ANGPTL2, ANK2, ANKFN1, ANKRD22, ANLN, ANP32A, ANP32E, ANXA6, AOX1, AP1S3, APCDD1L, APOBEC3A, APOBEC3B, APOBEC3C, APOBEC3D, APOBEC3G, APOL1, APOL6, ARHGAP11A, ARHGAP11B, ARHGAP19, ARHGAP22, ARHGAP31, ARHGEF10, ARHGEF6, ARL14EPL, ARRDC4, ARSI, ASF1A, ASF1B, ASNS, ASPM, ATAD2, ATAD5, ATP1B1, AURKA, AURKB, AXL, B3GALNT1, B3GNT5, BAALC, BARD1, BCAT1, BCCIP, BDH2, BID, BIRC3, BIRC5, BLM, BMAL2, BNC2, BNIP1, BOLA3, BORA, BRCA1, BRCA2, BRIP1, BRIX1, BUB1B, C1orf54, C1orf94, C3AR1, C4orf46, C5orf34, CA9, CALCRL, CALHM5, CAP2, CARD16, CASP1, CASP8, CBS, CCDC167, CCDC34, CCDC74A, CCDC74B, CCL2, CCNA2, CCNB1, CCNB2, CCND1, CCNE2, CCNF, CCR1, CCRL2, CDC20, CDC25A, CDC25C, CDC45, CDC6, CDC7, CDCA2, CDCA3, CDCA5, CDCA7, CDCA8, CDK1, CDK2, CDK2AP1, CDKAL1, CDKN3, CEBPG, CENPA, CENPE, CENPI, CENPK, CENPQ, CENPU, CENPW, CEP41, CEP55, CFI, CHAC1, CHAF1A, CHAF1B, CHCHD6, CHEK1, CHRNA9, CIP2A, CKAP2, CKAP2L, CKAP4, CKS1B, CLCF1, CLDN1, CLEC2B, CLIC1, CLPP, CLSPN, CMKLR2, CNN3, CNOT9, COA6, COL1A2, COL5A1, COL5A2, COL6A3, COQ3, CORO2B, CPA4, CPED1, CRABP2, CREB3L1, CSNK1G1, CTPS2, CYTH4, DBF4, DCLRE1A, DCLRE1B, DCPS, DCTPP1, DDIAS, DDR2, DDX46, DENND1B, DEPDC1, DERA, DGKG, DIAPH3, DIRAS3, DLGAP5, DNA2, DNAAF19, DNAJC15, DNAJC17, DNAJC22, DNAJC9, DPF1, DPYSL3, DSN1, DTL, DTYMK, E2F1, E2F3, E2F8, ECT2, EEF1E1, EGLN3, EIF4EBP1, ELMO1, ELOVL6, EMP2, ENG, EPB41L4B, EPHA2, EREG, ERGIC2, ERI2, ESCO2, ESRP1, EVA1A, EXO1, EXOSC8, EXOSC9, F2RL2, F3, FABP5, FAH, FAIM, FAIM2, FAM111B, FAM187A, FANCA, FANCC, FANCD2, FANCG, FANCI, FAR2, FAS, FBXO43, FBXO5, FEN1, FIBIN, FIGN, FIGNL1, FIRRM, FLNC, FOSL1, FOXM1, FRMD4A, FSBP, FSCN1, FST, GABPB1, GABRG3, GABRQ, GBP1, GCNT2, GINS1, GINS2, GINS4, GJA9, GJB2, GMNN, GOT1, GPR19, GPR3, GPR39, GPR85, GPX8, GSAP, GSTCD, GTF3C6, GTSE1, GYPC, GYS1, H1-1, H1-5, H2AC14, H2AC7, H2AX, H2AZ1, H2BC11, H2BC12, H2BC13, H2BC14, H2BC15, H2BC3, H2BC9, HAS2, HDGF, HDGFL3, HELLS, HGF, HJURP, HMMR, HNRNPAB, HOMER2, HROB, HS3ST3A1, HSPB1, HSPB8, IARS1, IFI44L, IFIT1, IFITM2, IGFBP3, IKZF2, IL1A, IL1B, IL20RB, IL31RA, IL7R, INCENP, INSYN2B, JADE2, JPT2, KATNAL1, KCNN4, KCNT2, KDELR3, KIAA0040, KIAA1549L, KIF11, KIF14, KIF15, KIF18B, KIF20A, KIF22, KIF23, KIF2C, KIF4A, KIFC1, KLHL4, KNSTRN, KNTC1, KPNA2, KRT15, LANCL3, LCLAT1, LEF1, LETM2, LIN9, LMAN2L, LMNB1, LNX1, LOXL1, LOXL3, LRR1, LRRC34, LRRC49, LRRC8D, LZIC, MAD2L1, MANSC1, MAP2K6, MAPK10, MARCHF4, MARK1, MBNL3, MBOAT1, MCM10, MCM2, MCM3, MCM4, MCM5, MCM6, MCM7, MCM8, MCPH1, MELK, MEST, METAP1D, METTL4, MFAP2, MGAM2, MILR1, MIS18A, MIX23, MKI67, MLKL, MLLT11, MMS22L, MND1, MOCOS, MORN4, MPP2, MPP4, MR1, MRPL13, MRPL23, MRPL39, MRPL42, MRPS18C, MTBP, MTFR2, MTHFD2, MTMR2, MYBL2, MYCBP, MYH15, MYLK, MYOF, MYPN, NACC1, NAV3, NCAPG, NCAPG2, NCAPH, NDC80, NDP, NDUFAF5, NEK2, NELFCD, NEMP2, NET1, NFATC2, NFIC, NHLRC2, NHLRC3, NIBAN1, NLRP3, NME5, NMI, NMNAT2, NMU, NQO1, NRXN2, NUF2, NUP155, NUP205, NUSAP1, OAS1, OCIAD2, ORC1, ORC6, P2RY6, PADI3, PAK1IP1, PALMD, PARP2, PARP8, PARPBP, PBK, PCDHB16, PCDHB6, PCDHB7, PCLAF, PDCD1LG2, PDE5A, PDGFRB, PDK1, PDSS1, PER2, PER3, PFKFB4, PFN2, PGAM1, PGK1, PHF19, PHGDH, PIGB, PLAU, PLCXD1, PLEK2, PLEKHA2, PLEKHG4, PLK1, PLK4, PLPP4, POGLUT3, POLA1, POLA2, POLD3, POLE2, POLQ, PPIH, PPIL1, PPP1R14B, PPRC1, PPT1, PRC1, PRDM1, PRDX2, PRIM1, PRLR, PRORP, PRR5L, PRRG4, PRRX1, PRSS3, PRTFDC1, PSAT1, PSMA3, PSMC3, PSMC3IP, PSMD14, PSRC1, PTPA, PTPN22, PTTG1, PXN, RAB7B, RACGAP1, RAD18, RAD51, RAD51AP1, RAD54B, RAD54L, RANBP1, RARB, RARG, RBL1, RBMS3, RCAN1, RFC2, RFC3, RFC4, RFTN2, RFWD3, RGS20, RGS4, RIN3, RMI1, RMI2, RNASEH2A, RNASEH2B, RPL22L1, RPL39L, RPS6KA4, RRM1, RRM2, RTKN2, RUMY1, RUMY2, RUMY3, RUMY4, RXFP2, S100A16, S100A3, SACK1D, SAMD9, SAMD9L, SASS6, SCARA3, SCFD2, SCN2A, SDC1, SDC4, SEMA3A, SENP1, SENP7, SEPTIN8, SEPTIN9, SERPIND1, SERPINE1, SERPINH1, SFXN4, SGO1, SGO2, SH3BGR, SH3BP2, SHC1, SHCBP1, SHISAL1, SHLD3, SIGLEC15, SIRPA, SIX4, SKA1, SKA2, SKP2, SLC14A1, SLC16A3, SLC19A1, SLC1A4, SLC22A5, SLC25A43, SLC29A1, SLC35B4, SLC6A9, SLC7A5, SLCO4A1, SLFN11, SLFN12, SLITRK6, SMAGP, SMARCAL1, SMC2, SMC4, SNAP25, SNRPA1, SNRPD1, SNRPF, SORBS2, SPAG5, SPARC, SPC25, SPDL1, SPOCD1, SPRED3, SPRR2B, SPRR2D, SRSF3, SRSF7, SSBP1, SSX1, ST8SIA5, STIL, SUV39H1, SVIL, SYDE1, SYNC, SYNPO, SYTL2, TACC3, TANGO6, TBL1X, TCERG1, TCF19, TFPI, TGFA, TIMM21, TIMP3, TIMP4, TIPIN, TK1, TLR1, TLR3, TLR4, TMCO4, TMEM109, TMEM117, TMEM154, TMEM156, TMEM237, TMEM255A, TMEM62, TMEM97, TMPO, TMT1A, TMT1B, TNFAIP2, TNFRSF9, TOE1, TOP2A, TOPBP1, TPX2, TRA2B, TRABD2A, TRAPPC13, TRIB3, TRIM14, TRIM22, TRIP13, TSPAN1, TSPAN4, TTK, TUBA4A, TUBGCP3, TXNIP, TXNRD2, TYMS, UBE2C, UBE2T, UHRF1, USP1, USP18, VBP1, VEPH1, VNN2, VRK1, WARS1, WDHD1, WDR76, XPOT, XRCC2, XRCC4, ZBTB2, ZC3HAV1L, ZC4H2, ZCCHC10, ZGRF1, ZHX2, ZMYND8, ZNF367, ZNF532, ZNF827, ZWILCH, ZWINT
Column: pone.0239551.s001.xlsx-L24_down-DEG_L24_down-regulated
Caption: less consistent response (Fig 3). Individual genes within these transcriptional profiles are annotated in **S1 Table**  DEGs per state.(XLSX)  Click here for additional data file

Genes (335): ABCA5, ABI3BP, ABRAXAS1, ABTB1, ACSL1, ACTR3C, ADAMTS5, ADARB1, ADGRA3, ADHFE1, ADM, ADPRM, AHI1, AKAP3, AMACR, AMPH, AP3B2, APBB3, ARHGAP20, ARL4C, ASB6, ATG14, ATP10D, ATP8A1, B3GALT1, BAG1, BCL2L11, BEX1, BMP6, C12orf76, C3, CADM2, CADPS2, CALCOCO1, CAMLG, CASTOR2, CBLB, CCDC126, CCL20, CCNG2, CDK19, CEBPB, CERT1, CHI3L1, CHMP1B, CITED2, CLBA1, CLCN7, CLTRN, CLVS2, CNNM2, CNNM3, CNNM4, COQ8A, CORO1B, CPEB2, CREBRF, CRHBP, CSGALNACT2, CTNS, CYB5D2, CYP1B1, CYP2U1, CYRIA, CYTH1, CYTH3, DAAM1, DCXR, DGAT1, DGCR2, DHRS12, DNAI4, DNAI7, DNAJB2, DOCK4, DOCK9, DPY19L3, DRC3, DSEL, DUSP10, DUSP4, EBF1, EFCAB12, EID3, ENTPD5, EPHA4, EPM2A, ERMAP, EVC, EVI5, EYA4, EZH1, FAM117B, FAM13B, FAM161B, FAN1, FASN, FBXO32, FCHO2, FNIP1, FNIP2, FOS, FOSB, FOXN3, FOXO1, FOXRED2, FZD7, GAB2, GABARAPL1, GAREM1, GATM, GCLC, GCNT4, GDF9, GDNF, GLCCI1, GLCE, GLI3, GLUL, GNAI1, GNAL, GNPTAB, GPCPD1, GPR137B, GPR155, GPR158, GRAMD4, GRIK2, H1-0, H1-10, HBP1, HDAC5, HEATR5A, HERC5, HEY2, HINFP, ID2, IFITM10, IGBP1, IGF1R, IL36B, INSYN2A, IQUB, IRS2, JAK2, JMY, JUNB, KANSL1L, KCNJ2, KDM1B, KDM7A, KLHDC1, KLHL21, KLHL24, LDLR, LEPR, LEPROT, LIN7A, LPCAT2, LSS, LYSET, LYST, MAFB, MAFK, MAP3K8, MAPK8IP3, MAPKAPK2, MCF2L, MCOLN1, MEIG1, METTL25, MMP1, MMP14, MMP15, MMP3, MXD4, MXI1, MYO1D, NBEAL2, NBPF1, NBPF10, NBPF11, NBPF12, NBPF14, NBPF3, NBPF8, NDST2, NEK9, NEU1, NOA1, NPC1, NPIPA1, NPIPA5, NPIPA7, NPIPA8, NPIPB6, NR3C2, NR4A2, NR4A3, OMA1, OPHN1, OTUD1, PCDH18, PCMTD2, PDE4D, PDK4, PDZRN3, PEG10, PELI2, PEPD, PFKFB2, PGBD2, PI3, PIM3, PLD1, PLEKHH1, PLEKHM1, PLPP3, PNLIPRP3, PNMA1, PNRC1, PPIL6, PPM1L, PPP1R36, PRKAR2B, PTGES, PTGS2, QTMAN, RB1CC1, RCBTB2, RETREG2, RETSAT, RHCE, RHOB, ROPN1L, RPS6KA5, RRAD, RSPH3, RSPH4A, RSPO3, RSRP1, SAT1, SAT2, SC5D, SEMA6A, SEMA6C, SERPINI1, SESN3, SFI1, SGK1, SH3PXD2B, SIK1, SIK2, SIPA1L2, SKI, SLC12A6, SLC16A6, SLC19A2, SLC25A45, SLC2A13, SLC35E2B, SLC7A8, SLIT2, SMAD6, SMOC1, SMOX, SMPD3, SNX30, SNX9, SOD2, SOHLH2, SPATA7, SPSB1, SPSB3, SQSTM1, STARD9, STAT2, STRIP2, STX3, SYN1, SYT14, TARS3, TBC1D14, TBC1D2, TBC1D7, TBX3, TESK2, TGFBR3, THEMIS2, THG1L, TLE1, TMEM150A, TMEM50B, TMOD1, TNFAIP3, TNFRSF1B, TNKS, TOB1, TOM1, TOP1MT, TOR1AIP1, TP53INP1, TPRA1, TRIB1, TRIM4, TRIM66, TRMO, TRPV1, TSHZ2, TSPAN12, TTC17, TTLL1, TUSC3, TXNDC16, UBL3, UGCG, VASN, VXN, WDR19, WDR31, WHRN, WTAP, YPEL1, YPEL2, YPEL3, ZBTB44, ZCCHC14, ZFYVE1, ZMAT1, ZNF33A, ZNF404, ZNF425, ZNF521, ZNF713, ZSCAN32
Column: pone.0239551.s001.xlsx-L24_up-DEG_L24_up-regulated
Caption: less consistent response (Fig 3). Individual genes within these transcriptional profiles are annotated in **S1 Table**  DEGs per state.(XLSX)  Click here for additional data file

Genes (828): ABCC2, ABLIM1, ACBD7, ACYP1, ADAMTS12, ADAMTS16, ADAMTS3, ADAMTS4, ADAMTSL1, ADGRB3, ADRA1B, AIFM2, AKR1B10, AKR1B15, AKR1C1, AKR1C2, AKR1C3, ALDH18A1, ALDH1L2, ALG10, ALPK1, ALPK2, ALYREF, ANAPC13, ANG, ANGPT1, ANGPTL2, ANK2, ANKFN1, ANLN, ANP32A, AOX1, APOBEC3A, APOBEC3B, APOBEC3C, APOBEC3D, APOBEC3F, APOBEC3G, APOH, APOL1, APOL2, APOL6, AQP9, ARAP2, ARF4, ARHGAP11A, ARHGAP11B, ARHGAP19, ARHGAP31, ARHGEF6, ARPC1B, ARRDC4, ARSI, ASF1B, ASNS, ASPM, ASS1, ATAD2, ATAD5, ATG4A, ATP1B1, ATP8B3, ATR, AURKA, AURKB, AXL, B3GNT5, BCCIP, BCHE, BDH2, BID, BIRC3, BIRC5, BLK, BLM, BLTP3A, BMAL2, BNIP1, BOLA3, BORA, BRCA1, BRCA2, BTN3A1, BTN3A2, BUB1, BUB1B, C18orf54, C1RL, C1orf54, C1orf94, C3AR1, C4orf33, C4orf46, C5orf34, C9orf40, CA9, CABYR, CACNB4, CALCRL, CAMKMT, CAP2, CAPS2, CARD16, CASP1, CASP10, CCDC102B, CCDC186, CCDC34, CCDC74A, CCDC74B, CCDC80, CCL2, CCNA2, CCNB1, CCNB2, CCND3, CCNE2, CCNF, CCPG1, CD2, CD274, CDC20, CDC25A, CDC25C, CDC45, CDC6, CDC7, CDCA2, CDCA3, CDCA5, CDCA8, CDIN1, CDK1, CDK2, CDKN3, CDR2, CEBPG, CENPA, CENPE, CENPF, CENPH, CENPI, CENPK, CENPN, CENPO, CENPQ, CENPU, CENPW, CEP128, CEP152, CEP20, CEP41, CEP55, CEP70, CEP85, CFH, CFI, CHAC1, CHEK1, CHN1, CHST3, CIART, CILK1, CIP2A, CISH, CIT, CKAP2, CKAP2L, CKAP4, CKS1B, CKS2, CLEC11A, CLIC1, CLOCK, CLSPN, CMC2, CMKLR2, CNIH2, CNOT9, CNTRL, COA6, COBLL1, COG7, COL1A2, COL5A1, COPB2, COPZ2, COQ3, COX18, CPAP, CPED1, CPM, CPS1, CPSF2, CRABP2, CREB3L1, CRY1, CRYBG1, CSNK1G1, CTDSPL, CTNNAL1, CTPS2, CUL5, CUTC, CXorf38, CYTH4, DBF4, DBF4B, DBN1, DCLRE1A, DCPS, DDIAS, DDX46, DDX60, DENND1B, DEPDC1, DEPDC1B, DERA, DGAT2, DIAPH3, DLGAP5, DNAJB11, DNAJB5, DNAJC12, DNAJC22, DPYSL3, DRP2, DSN1, DTL, DTYMK, DUSP19, E2F1, E2F5, E2F8, ECT2, EFCAB11, EHD3, EIF2B2, ELF5, ELMO1, ELOVL6, EMP2, ENG, EPB41L2, EPB41L4B, EPHA2, ERAP2, ERCC4, EREG, ERGIC2, ESCO2, EXO1, EXOSC8, EXOSC9, EZR, F11R, F2RL2, F3, FAABTP, FADS2, FAIM2, FAM111B, FAM13C, FAM167A, FAM204A, FAM234B, FANCA, FANCD2, FANCG, FANCI, FAS, FAXDC2, FBXL17, FBXO43, FBXO5, FCGR2A, FEN1, FGF7, FHIP1A, FIGN, FKBP7, FOXM1, FPGT, FSBP, FSCN1, GABRA3, GALNT5, GAS2L3, GBP1, GBP2, GBP3, GCLM, GCNT2, GGH, GINS1, GINS2, GJA9, GLIPR1, GMNC, GOLT1B, GOT1, GP1BB, GPER1, GPR180, GPR19, GPR3, GPR85, GPSM2, GPT2, GPX8, GRAMD1C, GSAP, GSTCD, GTF3C6, GTSE1, H2BC14, HASPIN, HAUS1, HDGF, HDGFL3, HELLS, HES1, HFE, HGF, HINT3, HIRIP3, HJURP, HMG20A, HMGB2, HMGB3, HMGN5, HMMR, HMSD, HPSE, HROB, HS3ST3A1, HSPB1, HSPB8, IBTK, IDE, IDH2, IFI44L, IFIH1, IFIT1, IFITM1, IFITM2, IGFBP6, IL13RA2, IL15, IL1A, IL1R1, IL20RB, IL31RA, IL7, IL7R, ILF2, INCENP, IPO8, IQCJ, IQCJ-SCHIP1, IQGAP3, IRF1, JADE1, JADE2, JAM2, JPT2, KANK1, KATNAL1, KAZALD1, KCNE4, KCNT2, KDELR3, KDM2B, KIF11, KIF14, KIF15, KIF18A, KIF18B, KIF20A, KIF20B, KIF22, KIF23, KIF24, KIF2C, KIF4A, KIFC1, KLHL4, KMT5A, KNL1, KNSTRN, KNTC1, KPNA2, LARS2, LCLAT1, LCTL, LGALS1, LIG4, LIN9, LMAN2L, LMNB1, LMO1, LMO7, LNX1, LOX, LOXL1, LOXL3, LRR1, LRRC34, LRRC49, LRRC8D, LRRIQ1, LRRTM4, LSM1, LSM3, LSM5, LTBP4, LUM, LZIC, MAD2L1, MAGED1, MANEA, MANSC1, MAP1B, MAP3K20, MAP3K7CL, MAPK10, MAPRE3, MARK1, MAST4, MATN2, MBNL3, MBOAT1, MCCC2, MCEE, MCM3, MCM4, MCM5, MCM6, MCM8, MCPH1, MCTS1, MED8, MEF2C, MELK, METTL4, METTL5, MFAP2, MGP, MICB, MILR1, MIS18A, MIS18BP1, MKI67, MLLT11, MMS22L, MND1, MNS1, MOCOS, MORN4, MPP4, MR1, MRPL13, MRPL22, MRPL23, MRPL3, MRPL39, MRPS18C, MSI2, MSRB3, MTA3, MTBP, MTHFD2, MTMR2, MTO1, MTUS2, MTX3, MX2, MXRA8, MYBL1, MYBL2, MYCBP, MYD88, MYLK, MYOF, MYOZ2, MYPN, MYZAP, MZT1, NADK2, NAV3, NCAPD2, NCAPG, NCAPG2, NCAPH, NDC1, NDC80, NDP, NDRG4, NDUFA9, NDUFAF5, NEDD1, NEIL3, NEK2, NEK3, NES, NFATC2, NFE2, NHLRC2, NIBAN1, NIF3L1, NLRP1, NLRP3, NMI, NMU, NNT, NPR2, NQO1, NRIP3, NRXN2, NSD2, NTNG1, NUCB2, NUCKS1, NUF2, NUP205, NUP37, NUSAP1, NXPE3, OAS1, OCIAD2, ORC1, ORC6, P2RY6, P3H4, P3R3URF, PADI3, PALLD, PALMD, PARP14, PARP2, PARP8, PARP9, PARPBP, PATJ, PAX6, PBK, PCBD1, PCDHB16, PCDHB6, PCLAF, PCOLCE2, PCYT1B, PDCD1LG2, PDCD2L, PDE5A, PDGFRB, PDXP, PER2, PER3, PFN2, PHF19, PHGDH, PIGK, PIK3R3, PIMREG, PINLYP, PIR, PLAAT4, PLCL2, PLEKHA2, PLK1, PLK4, PLPBP, POGLUT3, POLA2, POLD3, POLE2, POLQ, POLR2M, POLR3G, PON2, POU6F1, PPIH, PPIL1, PPP2R2B, PRC1, PRDM1, PRDX2, PRIM1, PRLR, PRORP, PRPS1, PRR11, PRR5L, PRRG4, PRTFDC1, PSAT1, PSMA1, PSMA3, PSMA4, PSMB2, PSMB3, PSMC3IP, PSMD1, PSMD11, PSMD14, PSME3IP1, PSRC1, PTCHD4, PTN, PTPA, PTPN22, PTTG1, PUS10, PUS7L, PXDC1, PYCR1, QPCT, RAB7B, RABL3, RACGAP1, RAD51, RAD51AP1, RAD51B, RAD54B, RAD54L, RANBP3L, RARG, RBM14, RCAN1, RDH11, RDM1, RECQL, REEP4, RFC3, RFC4, RFTN2, RFWD3, RFX5, RGS20, RHNO1, RHOBTB1, RIN3, RNASE4, RNASEH2A, RNF167, RNF214, RPA3, RPL39L, RRM1, RRM2, RTKN2, RUMY1, RUMY2, RUMY3, RUMY4, S100A13, S100A16, S100A3, SACK1D, SAMD12, SAMD9, SAMD9L, SASS6, SCARA3, SCFD2, SCLT1, SCN2A, SDC1, SEC13, SEC23A, SEC24A, SEC24D, SELL, SEMA3A, SENP1, SENP7, SEPTIN5, SEPTIN8, SERPINA1, SERPINB7, SERPINH1, SGCD, SGO1, SGO2, SH3BP1, SH3BP2, SHC1, SHCBP1, SHLD3, SHTN1, SIGLEC15, SIX4, SKA1, SKA2, SLC10A7, SLC14A1, SLC16A4, SLC16A7, SLC22A5, SLC25A33, SLC25A35, SLC25A43, SLC39A10, SLC39A7, SLC7A5, SLF1, SLFN11, SLFN12, SMC2, SMC4, SNRPA1, SNRPF, SNRPG, SNUPN, SORBS2, SPAG5, SPARC, SPC25, SPDL1, SPRED3, SRGN, SRPRB, SSX1, SSX2IP, ST8SIA5, STIL, STMN1, STON2, SUV39H1, SYTL2, TACC3, TANGO6, TARS2, TBC1D8B, TBL1XR1, TCERG1, TCF19, TDO2, TGFA, THY1, TIGAR, TIMM21, TIMP4, TK1, TLR3, TLR4, TLR6, TMCO4, TMEM117, TMEM126A, TMEM143, TMEM154, TMEM214, TMEM237, TMEM255A, TMEM45A, TMEM62, TMPO, TMT1A, TMX3, TNC, TNFAIP2, TNFRSF9, TNFSF10, TNFSF13B, TNIP3, TNNI3K, TOM1L1, TOMM40L, TOP2A, TPK1, TPX2, TRAPPC13, TREM1, TRIM14, TRIM22, TRIM34, TRIM6, TRIP13, TROAP, TRPC4, TSEN15, TSLIG3B, TSPAN1, TSPAN13, TSPAN4, TTC32, TTF2, TTK, TUBA4A, TXNIP, TXNRD2, TYMS, TYRO3, UBA7, UBE2C, UBE2S, UBE2T, UHRF1, USP1, USP18, USP5, VAMP4, VAMP5, VBP1, VEPH1, VPS45, VPS54, VRK1, VRK2, WARS1, WDHD1, WDR76, XAF1, XPOT, XRCC2, XRCC4, YIF1A, YIF1B, ZC4H2, ZFP69B, ZGRF1, ZNF107, ZNF484, ZNF532, ZWILCH, ZWINT
Column: pone.0239551.s001.xlsx-L48_down-DEG_L48_down-regulated
Caption: less consistent response (Fig 3). Individual genes within these transcriptional profiles are annotated in **S1 Table**  DEGs per state.(XLSX)  Click here for additional data file

Genes (315): ABCA5, ABRAXAS1, ABTB1, ACADSB, ACKR3, ACSL1, ADAMTS5, ADGRA3, ADHFE1, ADM, AKAP3, AMDHD2, AMPH, ANKRD1, ANKRD29, AP3B2, APBA1, APBB3, ARHGAP20, ARHGAP27, ARHGEF3, ARL4C, ARRDC3, ATG14, ATP8A1, B3GALT1, BAG1, BBS1, BCL11B, BEX1, BMPER, BORCS7, BPIFC, BRI3, C1orf53, C20orf144, CADM2, CAMK2N1, CBLB, CCDC93, CCL20, CCN2, CCN3, CDH11, CDH7, CEMIP, CERT1, CHI3L1, CHRM3, CITED2, CLBA1, CLCN7, CLN6, CLVS2, CNIH3, CNNM3, CPEB2, CREBRF, CRHBP, CRYM, CSF3, CSTB, CTC1, CTNS, CYP20A1, CYTH3, DELE1, DEPP1, DHRS12, DKK1, DLX2, DNAI4, DNAJB9, DOCK4, DSEL, DUSP10, DUSP4, DUSP6, EPAS1, ERMAP, EVC, EVI2A, EVI2B, EYA4, FAM110B, FAM120AOS, FAM13B, FAM50A, FAM90A1, FBXO32, FBXO44, FBXO9, FJX1, FLVCR2, FMNL2, FNIP2, FOS, FOSB, FOXC1, FOXC2, FOXN3, FOXO1, FOXRED2, GATM, GDF15, GEM, GNPTG, GPCPD1, GPNMB, GPR137B, GPR84, GPS2, GPX4, GRIP1, GRN, GUCY1A1, H1-0, HK2, HTR5A, ID2, IDUA, IFITM10, IFT88, IGF1R, IGFBP1, IL36RN, IL6, INHBA, INKA2, INSYN2A, IQCN, IQUB, IRS2, ISM1, ITFG2, ITGB3, ITGB8, ITPR1, IZUMO4, JAK2, JUND, KANSL1L, KCND2, KCNH1, KCNJ2, KCTD21, KDR, KLF2, KLHL21, KRTAP1-5, LAGE3, LIFR, LIN7A, LPCAT2, LSS, LURAP1L, MAFB, MAFK, MAN1C1, MANBA, MCF2L, MCOLN1, MCOLN2, MCRIP1, METTL27, MIMS2, MMP1, MMP10, MMP14, MMP15, MMP3, MOSPD1, MREG, MXI1, MYO1D, NABP1, NBPF1, NBPF10, NBPF11, NBPF12, NBPF14, NBPF8, NEU1, NMB, NOA1, NOL8, NOP56, NPC1, NPC2, NPIPA1, NPIPA2, NPIPA3, NPIPA5, NPIPA7, NPIPA8, NPTXR, NR2F1, NR4A2, NR4A3, OLFML2B, OTUD1, PACS2, PCBP3, PCDH17, PDK4, PDP1, PDXK, PGPEP1, PHC2, PIM1, PIM3, PKD2, PLD1, PLEKHM1, PNLIPRP3, POLR1E, PPARGC1A, PPM1L, PPP1R12C, PPP1R14C, PPP1R15A, PPP1R36, PPP1R37, PREX1, PRKAR1B, PRKAR2B, PTGES, PTGS2, PTX3, PXDN, QTMAN, RABL2A, RASEF, RBM19, RCBTB2, RCOR3, RETREG2, RGL1, RHOB, RNF144A, ROPN1L, RPS6KA2, RPS6KA5, RRAGD, RYBP, SECISBP2, SEMA6A, SEMA6C, SETD9, SGK1, SH3BP4, SH3PXD2B, SIK1, SKI, SLC16A6, SLC19A3, SLC1A3, SLC23A2, SLC35E3, SLC44A5, SLC4A2, SLC6A8, SLC7A8, SLIT2, SMAD7, SMG1, SMIM29, SMOC1, SNX30, SNX9, SPINK1, SPRY1, SPRY2, SPSB1, STX1A, STX3, SYN1, TBC1D2, TBC1D3E, TBC1D7, TGFBR1, THG1L, TLE1, TMEM131L, TMEM132A, TMEM150A, TMEM255B, TMOD1, TMOD2, TOP1MT, TP53I3, TPCN1, TRIB1, TRIM33, TRIM4, TRIM66, TRMO, TRPM7, TSPAN12, TTPAL, UCN2, USP11, VDR, VPS8, VXN, WASHC2A, WDR19, WDR31, YPEL1, YPEL3, ZCCHC14, ZCCHC2, ZNF425, ZNF521, ZNF713
Column: pone.0239551.s001.xlsx-L48_up-DEG_L48_up-regulated
Caption: less consistent response (Fig 3). Individual genes within these transcriptional profiles are annotated in **S1 Table**  DEGs per state.(XLSX)  Click here for additional data file

Paper: PMC7500592
